Paper: PMC6995620
Source: Rummagene, which extracts columns of genes from supplementary tables. Genes are given as human symbols even where the study used another organism, and not in the table's order.

Column: biomolecules-09-00871.nxml--Gene
Caption: was reached. The oligonucleotide primer sequences of inflammatory and apoptotic genes are listed in **Table 1**  Primer sequences used for qRT-PCRTNF-aIL-6P53COX-2BAXCaspase-3Bcl-2b-actin
Genes (6): BAX, BCL2, IL6, PTGS2, TNF, TP53
